Source: Rummagene, which extracts columns of genes from supplementary tables. Genes are given as human symbols even where the study used another organism, and not in the table's order.

Genes (9): YTHDF1 ALKBH5 METTL14 WTAP YTHDF2 FTO YTHDF3 YAP1 METTL3
Column: 41598_2024_62793_MOESM4_ESM.docx-0-Gene_human

Paper: PMC11116375
